Paper: PMC11059765
Gene lists read by software from the paper's tables and supplementary files (Rummagene). Names were converted to human gene symbols, whatever the organism studied; row order is not kept.

Column: 40959_2024_Article_231.nxml-Table_3-Gene
Genes (19): ACTC1, ACTN2, BAG3, DES, DSP, FLNC, JPH2, LMNA, MYH7, NEXN, PLN, RBM20, SCN5A, TNNC1, TNNI3, TNNT2, TPM1, TTN, VCL

Column: 40959_2024_231_MOESM1_ESM.docx-1-Gene
Genes (35): ALPK3, ANKRD1, BAG3, CALR3, DES, DSC2, DSP, FLNC, JPH2, JUP, LAMA4, LDB3, LMNA, MYBPC3, MYH6, MYH7, MYL2, MYOZ2, MYPN, NEBL, NEXN, PRDM16, RAF1, RBM20, RYR2, SCN5A, SDHA, TGFB3, TMEM43, TNNC1, TNNI3, TNNT2, TPM1, TTN, VCL
